Paper: PMC4922447
Source: Rummagene, which extracts columns of genes from supplementary tables. Genes are given as human symbols even where the study used another organism, and not in the table's order.

Column: kaup-12-06-1166318.nxml--1_Primers_used_in_q-PCR_analysis
Caption: The primary antibodies used in this study and their working concentration are listed in **Table 3**  Primary antibodies used for western blot and immunohistochemistryDNM1Lp-AKTMFN2OPA1FIS1ACTBMFN1CYCSCOX4I1CASP9CASP3BCL2BCL2L1BIDRELALMNB1TP53BECN1LC3B-I/-IISQSTM1PINK1PARK2p-MDM2p-IKKNFKBIAp-BCL2 (S70)
Genes (7): MFN2, DNM1L, FIS1, MFN1, BECN1, GAPDH, OPA1

Column: kaup-12-06-1166318.nxml--Antibody
Genes (21): BCL2, MFN1, NFKBIA, ACTB, CASP9, MFN2, FIS1, PINK1, TP53, OPA1, CYCS, CASP3, RELA, LMNB1, PRKN, BECN1, BID, BCL2L1, COX4I1, DNM1L, SQSTM1
